Paper: PMC5093713
Gene lists read by software from the paper's tables and supplementary files (Rummagene). Names were converted to human gene symbols, whatever the organism studied; row order is not kept.

Column: srep36109-s5.xls-Sheet1-GO_id
Caption: Supplementary Table 4
Genes (37): ITGA5 PAK3 CACNA2D1 BIRC5 GEMIN6 VASP SNRPB PXN FN1 HSP90AB1 SNRPE ITGA1 SNRPD1 SNRPF ITGAV PCNA EGFR PAK1 GEMIN7 SP1 PTPN6 CCND1 SRSF3 HSPA2 SRSF1 SUMO1 HDAC1 KPNB1 NUP50 MYC TP53 SRSF2 BCL2 NUP210 SOCS1 NUP153 HSPA8
